Paper: PMC10994244 (part 3 of 6)
Gene lists read by software from the paper's tables and supplementary files (Rummagene). Names were converted to human gene symbols, whatever the organism studied; row order is not kept.

Column: MOL2-18-866-s001.xlsx-MPM08-Symbol
Genes (1762): AAK1, ABCA7, ABCC3, ABCG1, ABHD10, ABHD5, ABI3BP, ABL2, ABLIM1, ABLIM2, ABLIM3, ACADVL, ACAP3, ACKR3, ACO1, ACOX1, ACSL3, ACSS1, ACTN2, ACVR2B, ADAM12, ADAMTS1, ADAMTS3, ADAMTS5, ADAMTS6, ADAMTSL5, ADAR, ADARB1, ADCY5, ADD2, ADGRB1, ADGRB2, ADGRG6, ADI1, ADM2, ADPRS, ADRA2C, AEN, AGPAT5, AHCYL2, AHNAK2, AIM2, AIMP2, AJUBA, AK3, AK4, AK5, AKAP12, AKR1B1, AKT3, ALDH1A3, ALDH1L2, ALDH2, ALDH4A1, ALKBH6, AMER1, AMPD3, ANGPTL2, ANGPTL4, ANGPTL6, ANK1, ANK2, ANKRD1, ANKRD29, ANKRD33B, ANKRD34A, ANKRD42, ANKRD9, ANKUB1, ANLN, ANO10, ANO4, ANP32B, ANP32E, ANTXR2, AOX1, AP1S1, AP1S3, AP2A1, APAF1, APOBEC3B, APOBEC3G, APOL1, APOL3, APPL2, AQP11, ARC, ARF4, ARFGEF3, ARHGAP11A, ARHGAP11B, ARHGAP22, ARHGAP31, ARHGEF2, ARID5B, ARL13B, ARL4C, ARL6IP5, ARL6IP6, ARMCX3, ARMCX4, ARSB, ARSG, ARSK, ASAH1, ASF1B, ASNS, ASPM, ATAD2, ATAD5, ATF4, ATF5, ATF6, ATG2A, ATL3, ATOH8, ATOSA, ATOSB, ATP10A, ATP13A2, ATP13A3, ATP2B1, ATP2B4, ATP6AP2, ATP6V0A1, ATP6V0D1, ATP6V0E1, ATP6V0E2, ATP6V1A, ATP6V1D, ATP6V1E1, ATP6V1F, AURKA, AURKB, B3GALT2, B3GAT3, B4GAT1, BACE2, BACH1, BAHCC1, BARD1, BATF2, BATF3, BBC3, BCAM, BCL2, BCL2L11, BDKRB1, BGN, BHLHE41, BIRC5, BIVM-ERCC5, BLCAP, BLM, BLTP2, BLTP3A, BMPER, BNC1, BNC2, BNIP3L, BRCA1, BRCA2, BRIP1, BRIX1, BRWD3, BTBD9, BTG3, BTN3A1, BTN3A2, BUB1, BUB1B, C1QL1, C1QTNF6, C1R, C1RL, C2CD3, C2CD5, C5, CA5B, CA8, CAB39L, CABLES1, CACNA2D1, CADM1, CADM4, CALB2, CALCOCO1, CALD1, CALU, CAMK2B, CAP2, CAPN15, CAPN5, CARS2, CASP1, CASTOR2, CAT, CBX2, CBX5, CBX6, CCDC12, CCDC127, CCDC149, CCDC59, CCDC80, CCDC88C, CCL5, CCN1, CCN5, CCNA2, CCNB1, CCNB1IP1, CCNB2, CCND1, CCNE2, CCNF, CCNL1, CCP110, CCPG1, CD163L1, CD274, CD44, CD59, CD9, CD99L2, CDC14B, CDC20, CDC25A, CDC25B, CDC25C, CDC42EP4, CDC45, CDCA2, CDCA3, CDCA5, CDCA7, CDCA8, CDCP1, CDH10, CDH4, CDH6, CDK1, CDK2, CDK5, CDKN2C, CDKN3, CDT1, CEACAM1, CEBPD, CEBPG, CEMP1, CENPA, CENPE, CENPF, CENPH, CENPI, CENPK, CENPM, CENPT, CENPU, CEP152, CEP290, CEP55, CEP57, CERK, CERS1, CERT1, CFAP126, CFB, CFH, CGAS, CHAC1, CHI3L1, CHIC1, CHPF, CHPF2, CHRD, CHST12, CHST7, CHSY1, CIMAP1B, CIP2A, CIT, CKAP2L, CKS1B, CLCN3, CLCN5, CLDND1, CLIC4, CLMP, CLN8, CLSPN, CLSTN2, CLU, CMKLR2, CMPK2, CMTM7, CNTLN, CNTN3, CNTRL, COCH, COG6, COL11A1, COL12A1, COL18A1, COL3A1, COL4A1, COL4A3, COL4A4, COL4A6, COL5A2, COL8A1, COPRS, COPZ2, CORO7, COX14, CPA3, CPEB4, CPOX, CPS1, CREB3, CREB5, CREG1, CRIP1, CROT, CRTC1, CSAD, CSKMT, CSMD2, CSRNP1, CTDSPL2, CTPS1, CTSB, CTSC, CTSF, CTTN, CXCL1, CXCL10, CXCL11, CXCL12, CXCL2, CXCL8, CYB561A3, CYB561D1, CYB5D1, CYB5R1, CYFIP2, CYLD, CYP1A1, CYP1B1, CYP2U1, DAAM2, DACT1, DAPK3, DBF4, DBH, DBNDD2, DCAF6, DCHS1, DCLK1, DCTN1, DCTN5, DDA1, DDIAS, DDIT3, DDIT4, DDX20, DDX21, DDX51, DDX60, DDX60L, DEK, DENND4B, DEPDC1, DEPDC1B, DEPTOR, DESI1, DGKI, DHDDS, DHRS11, DHTKD1, DHX58, DISP1, DKC1, DKK1, DLG1, DLG3, DLGAP5, DMPK, DMTF1, DNA2, DNAJB4, DNASE1L1, DNER, DNMBP, DOK1, DOT1L, DPH3, DPP3, DPP4, DRAM1, DSEL, DSP, DST, DTL, DTX3L, DUS3L, DUSP14, DUSP4, DUSP5, DUSP8, DUT, DYNC2I2, DYSF, DZIP1L, E2F1, E2F2, E2F7, E2F8, ECE2, ECH1, ECI2, ECT2, EDN1, EEF1A2, EEIG1, EEIG2, EFCAB5, EFNB1, EFNB2, EFR3B, EGR1, EGR3, EHD4, EIF2A, EIF2AK2, EIF2AK3, EIF3F, EIF4EBP1, EIF4EBP2, EIF6, ELFN2, EMB, EML1, EMP2, ENG, ENOSF1, ENTPD7, EPB41L5, EPDR1, EPHA4, EPHA5, EPHB1, EPHB4, EPSTI1, ERBB3, ERCC5, ERCC6L, ERRFI1, ESCO2, ESM1, ESPL1, ETFB, ETS1, ETS2, ETV4, ETV5, ETV7, EVA1B, EVC, EVI2A, EVI5, EVI5L, EXO1, EXOC6, EXOSC2, EXOSC8, EZH2, F3, FAABTP, FABP5, FADS1, FADS2, FAM111B, FAM171B, FAM219A, FAM219B, FAM222A, FAM43A, FAM89B, FAM8A1, FANCA, FANCD2, FANCE, FANCI, FAP, FBL, FBLN1, FBLN2, FBLN5, FBN2, FBXL18, FBXL2, FBXO16, FBXO32, FBXO33, FBXO5, FCMR, FDXR, FGF1, FGF5, FH, FHL2, FHOD3, FIBCD1, FITM2, FJX1, FKBP14, FKBP1A, FKBP5, FLNC, FLOT1, FLRT2, FLT3LG, FLYWCH1, FMNL1, FN1, FN3K, FNBP1, FNDC10, FOLR3, FOXL2NB, FOXM1, FOXN2, FRMD8, FST, FSTL1, FUBP1, FUS, FYN, FZD4, GABRE, GAD1, GAL, GALNT10, GALNT11, GALNT6, GAS1, GAS2L1, GAS2L3, GAS7, GATA2, GBA1, GCH1, GCNT4, GDE1, GDF1, GDF11, GDF15, GFRA1, GGA2, GGH, GGT5, GIMAP2, GINS1, GINS2, GINS3, GIT2, GJA5, GLA, GLI2, GLI3, GLIPR1, GLIS2, GLIS3, GLMP, GLS, GLUL, GM2A, GMIP, GMNN, GMPR, GNAI1, GNB4, GNPDA1, GNPTAB, GNPTG, GNRHR, GPATCH11, GPC4, GPCPD1, GPD2, GPER1, GPR137B, GPR150, GPR155, GPR39, GPRASP3, GPRC5A, GPRC5C, GPX3, GPX8, GRB10, GRK6, GRPEL2, GSG1, GSTO1, GTPBP1, GTPBP2, GTSE1, GUSB, GYS1, H1-0, H1-10, H1-2, H1-3, H1-4, H1-5, H2AC11, H2AC12, H2AC13, H2AC14, H2AC15, H2AC16, H2AC17, H2AC20, H2AC21, H2AC4, H2AC7, H2AC8, H2AX, H2BC11, H2BC13, H2BC15, H2BC17, H2BC18, H2BC26, H3-3B, H3C1, H3C10, H3C11, H3C12, H3C13, H3C2, H3C3, H3C4, H3C8, H4C1, H4C13, H4C16, H4C2, H4C3, H4C4, H4C5, H4C8, H4C9, HASPIN, HAUS4, HAUS7, HCFC1R1, HCN2, HDAC9, HDDC2, HDX, HEATR6, HEBP1, HECW2, HELLS, HELZ2, HERC6, HES1, HES4, HHIPL1, HIP1, HIP1R, HIPK2, HJURP, HK2, HKDC1, HMGB1, HMGB2, HMGN2, HMMR, HMOX1, HNRNPA1, HNRNPD, HNRNPDL, HNRNPH1, HNRNPH3, HOOK2, HOXB5, HOXB6, HOXC8, HPRT1, HR, HRH2, HSD17B2, HSPA5, HSPB8, HSPG2, HTRA1, HTT, ID2, ID3, IDS, IDUA, IER2, IER3, IFFO1, IFI16, IFI27, IFI35, IFI44, IFI44L, IFI6, IFIH1, IFIT1, IFIT2, IFIT3, IFIT5, IFITM1, IFITM10, IFITM2, IFITM3, IFT27, IFT80, IGDCC4, IGFBP4, IGIP, IL15, IL15RA, IL17RD, IL1RAP, IL1RAPL2, IL24, IL4R, IL6, IL7R, INCENP, INSIG1, IPO13, IQCE, IQGAP3, IRF2, IRF7, IRF9, IRS1, IRX1, ISG15, ISG20, ISOC1, ITFG2, ITGA1, ITGB1, ITGB3, ITGB5, ITM2A, ITPKB, ITPR1, IVL, JADE3, JAG2, JCAD, JDP2, JUNB, JUND, KANK1, KCNC4, KCND1, KCNJ2, KCNK15, KCNK2, KCNMB4, KCNV1, KCP, KCTD3, KCTD4, KDELR3, KDM6B, KDR, KIAA0513, KIAA0930, KIAA1549L, KIAA1671, KIF11, KIF13A, KIF14, KIF15, KIF18B, KIF1A, KIF1C, KIF20A, KIF20B, KIF22, KIF23, KIF2C, KIF3C, KIF4A, KIFC1, KIRREL3, KITLG, KLF10, KLF11, KLF3, KLF4, KLF9, KLHL23, KLHL29, KLHL36, KLHL4, KNL1, KNTC1, KRR1, KRT15, KRT17, KRT33B, KRT34, KRTAP1-5, KRTAP2-3, LAMA3, LAMA4, LAMB1, LAMB3, LAMC2, LAMC3, LAMP3, LANCL3, LAP3, LATS2, LBR, LCE2A, LCORL, LDAF1, LDLR, LDLRAD2, LDLRAD3, LEMD2, LGALS9, LIFR, LIPA, LIPH, LMCD1, LMNB1, LMNB2, LMO4, LNPK, LONRF1, LONRF2, LOX, LOXL1, LOXL4, LPAR1, LPL, LPXN, LRFN3, LRIG3, LRP1, LRP2, LRP2BP, LRRC32, LRRC75A, LSM5, LTBP2, LTBP4, LTO1, LXN, LY6E, LY75, LY75-CD302, LYPD1, LYPD6, LYPD8, LZTS3, MACF1, MAD2L1, MAFF, MAGI1, MAGOHB, MAK16, MAMDC2, MAMLD1, MAN2B1, MAN2B2, MAN2C1, MANBA, MAP1A, MAP3K9, MAP6D1, MAP7D3, MAPKAP1, MAPRE3, MAPT, MARCHF1, MARCHF2, MARCHF3, MARCKS, MASTL, MATCAP2, MAVS, MB21D2, MBIP, MBOAT7, MCCC1, MCFD2, MCM10, MCM2, MCM6, MCM7, MCMBP, MCOLN1, MCTP1, MDM4, MEAK7, MED13L, MEGF6, MELK, MEST, METRN, METTL8, MEX3A, MFAP5, MFSD1, MGAM, MICAL2, MID1, MID1IP1, MIEF2, MIIP, MINK1, MITF, MKI67, MKNK2, MLEC, MLXIP, MLYCD, MME, MMP15, MMP2, MMP3, MN1, MNMIP1, MOCS2, MOXD1, MPC2, MPP4, MR1, MRAS, MRC2, MROH1, MRPL34, MSX1, MT-CYB, MT-ND1, MT-ND2, MT-ND3, MT-ND4, MT-ND4L, MT-ND5, MT-ND6, MT2A, MTHFD1L, MX1, MX2, MXD4, MXRA5, MXRA7, MYBL2, MYC, MYD88, MYH2, MYLIP, MYO10, MYO19, MYORG, MYPN, N4BP2, NAAA, NABP1, NACC2, NALF1, NASP, NCAPD2, NCAPG, NCAPG2, NCAPH, NCAPH2, NCDN, NCF2, NCR3LG1, NCS1, NDC80, NDE1, NDRG1, NDRG3, NDST2, NECTIN3, NEDD1, NEDD4L, NEGR1, NEIL3, NEK10, NEK11, NEK2, NEMP2, NETO1, NEU1, NEURL1B, NEXN, NFASC, NFE2L3, NFIX, NFKBIZ, NID1, NINL, NIPAL2, NIPAL3, NIPAL4, NISCH, NLE1, NMI, NMNAT2, NOCT, NOG, NOLC1, NOP53, NOP58, NOTCH1, NPAS1, NPB, NPC1, NPC2, NPDC1, NPTX1, NPTXR, NR1D1, NR2F1, NR3C2, NR4A1, NRAS, NRIP3, NRM, NSD2, NSF, NSG1, NSMCE4A, NSUN5, NT5C, NT5C3A, NT5DC3, NT5E, NTM, NTNG1, NUAK1, NUAK2, NUDCD1, NUDT16L1, NUF2, NUP160, NUP210, NUP37, NUP54, NUPR1, NUSAP1, NXPE3, NXT1, OAS1, OAS2, OAS3, OASL, OCIAD2, OGFR, OPCML, OPHN1, ORC1, ORMDL3, OSBPL10, OSBPL3, OSGIN1, OSR1, OSTF1, OTUD1, OXR1, P2RX7, P4HA3, PABPC4L, PACSIN3, PAFAH2, PAM, PAN2, PANX1, PANX2, PAPPA2, PAPSS2, PARP10, PARP12, PARP14, PARP8, PARP9, PATL1, PATZ1, PAX6, PBK, PCDH1, PCDH10, PCDH17, PCDH7, PCDHB13, PCDHB14, PCDHB8, PCDHGA1, PCDHGA10, PCDHGA11, PCDHGA12, PCDHGA2, PCDHGA3, PCDHGA4, PCDHGA5, PCDHGA6, PCDHGA7, PCDHGA8, PCDHGA9, PCDHGB1, PCDHGB2, PCDHGB3, PCDHGB4, PCDHGB5, PCDHGB6, PCDHGB7, PCDHGC3, PCDHGC4, PCDHGC5, PCIF1, PCK2, PCLAF, PCNA, PCSK1N, PCSK7, PCYOX1, PCYT1A, PCYT2, PDE2A, PDE4D, PDE6D, PDGFA, PDGFB, PDK2, PDXK, PDZD2, PEAK1, PEBP1, PELI2, PERP, PFKFB2, PFKFB4, PFN2, PGAM2, PGAP6, PGGHG, PGP, PGPEP1, PHACTR2, PHETA1, PHF11, PHF19, PHGDH, PHLDB2, PID1, PIEZO1, PIF1, PIGA, PIGF, PIGZ, PIK3AP1, PIK3C2A, PIK3R2, PIK3R3, PIM1, PIM3, PIMREG, PINK1, PIP4K2A, PIP4K2C, PIP5K1C, PITPNM2, PITPNM3, PITRM1, PKD1L2, PKMYT1, PKN3, PLA2G12A, PLA2G15, PLAAT4, PLAC8, PLAT, PLBD2, PLCB4, PLCD3, PLCG2, PLD3, PLD4, PLEKHA4, PLEKHA6, PLEKHA7, PLEKHG2, PLEKHG5, PLEKHM1, PLEKHS1, PLK1, PLK4, PLOD1, PLP2, PLPP3, PLPP4, PLPPR2, PLSCR1, PLXNA3, PLXNB3, PLXNC1, PMAIP1, PMEL, PML, PMS1, PNCK, PNMA8A, PNPT1, POGLUT3, POLA1, POLD1, POLD3, POLQ, PPARG, PPARGC1A, PPL, PPM1F, PPM1H, PPME1, PPP1R13L, PPP1R15A, PPP1R26, PPP1R35, PPP1R3B, PPP1R3C, PPP1R7, PPP1R9A, PPP2R5B, PPTC7, PRADC1, PRC1, PRDM16, PRDX2, PREPL, PREX1, PRIM1, PRKAG2, PRKAR2A, PRKG2, PRMT1, PRMT3, PRNP, PROCR, PROSER1, PRPS1, PRPS2, PRR11, PRR3, PSG1, PSG2, PSG5, PSG6, PSG7, PSIP1, PSKH1, PSMB9, PSMD2, PSME1, PSME2, PSRC1, PTCHD4, PTGER4, PTGES, PTMA, PTMS, PTPN14, PTPRB, PTPRQ, PTPRZ1, PTTG1, PTTG1IP, PTX3, PUM3, PXMP4, PYCR1, PYGL, QPCTL, QSOX2, RAB11FIP5, RAB22A, RAB3B, RAB4A, RAB6B, RABEP2, RABGGTB, RABIF, RACGAP1, RAD21, RAD51, RAD51AP1, RAD54L, RALGPS2, RAP1GAP, RAP1GAP2, RASGRF1, RASSF2, RBBP8, RBL1, RBMX, RBMXL1, RCC1, RCC2, RCCD1, RCL1, RDH10, REC8, RECK, REEP6, RELL2, RELN, RET, RFC3, RFC4, RFX3, RHOB, RHOQ, RIGI, RIMKLB, RIMS4, RLF, RMI1, RMI2, RNASEK, RNF11, RNF138, RNF14, RNF141, RNF144A, RNF144B, RNF150, RNF152, RNF168, RNF19B, ROBO4, ROR2, RORB, RPIA, RPL10A, RPL12, RPL22L1, RPS6KA5, RPS8, RPSA, RRAD, RRAGD, RRM2, RRP9, RRS1, RSAD2, RSL24D1, RTL8B, RTP4, RUNX2, RYR2, S100A10, S100A13, SACK1D, SAMD12, SAMD14, SAMD9, SAMD9L, SAMHD1, SAPCD2, SARDH, SBF2, SC5D, SCARA3, SCD, SCFD2, SCG5, SCMH1, SCN1B, SCN3A, SCO2, SCOC, SDK1, SEC22B, SECISBP2, SEL1L3, SELENOW, SEMA3B, SEMA4C, SEMA4D, SEMA5A, SEMA6B, SENP1, SENP7, SERINC2, SERINC4, SERPINB9, SERTAD4, SESN2, SETD7, SETDB2, SFMBT2, SFN, SFPQ, SGK3, SGMS2, SGO1, SGO2, SH2D4A, SH3BGRL3, SH3BP5L, SH3KBP1, SH3RF2, SH3TC2, SHANK1, SHC3, SHCBP1, SHISA9, SHISAL1, SHMT2, SIAH2, SIN3A, SINHCAF, SIPA1L2, SIRPA, SIRT2, SIX1, SKA1, SKA3, SKP2, SLC10A3, SLC15A3, SLC16A2, SLC16A4, SLC16A6, SLC17A5, SLC1A1, SLC1A5, SLC20A1, SLC22A23, SLC22A4, SLC22A5, SLC25A16, SLC25A20, SLC25A25, SLC25A28, SLC25A30, SLC25A39, SLC25A4, SLC25A42, SLC25A51, SLC26A2, SLC27A6, SLC29A1, SLC2A13, SLC2A3, SLC30A4, SLC31A1, SLC33A1, SLC35E1, SLC35F5, SLC38A10, SLC38A12, SLC38A4, SLC39A14, SLC3A1, SLC41A2, SLC44A1, SLC48A1, SLC51A, SLC5A3, SLC6A15, SLC6A17, SLC6A8, SLC6A9, SLC71A1, SLC7A1, SLC7A2, SLC8A1, SLC9A7, SLCO3A1, SLCO4A1, SLFN11, SLFN13, SLIT2, SMAD7, SMAD9, SMC3, SMC4, SMCHD1, SMOC2, SMOX, SMPD1, SMTN, SMURF2, SMYD2, SMYD3, SNAI2, SNAP29, SNAPC1, SNPH, SNRNP25, SNRPA, SNRPB, SNX25, SNX29, SOCS3, SORL1, SOWAHC, SP110, SPAG5, SPATA13, SPATS2L, SPC24, SPC25, SPHK1, SPIN4, SPOCK1, SPR, SPRED3, SPRY1, SPRY4, SPRYD3, SPTBN2, SRD5A1, SREBF1, SRPK3, SRPRB, SRSF3, SSH3, SSRP1, STAG2, STARD4, STARD8, STAT1, STAT2, STIL, STK26, STK38, STMN3, STON2, STPG1, STRIP2, STS, SUN2, SV2A, SWI5, SYNE2, SYNPO, SYT11, TACC1, TACC3, TAF13, TAGLN, TANC1, TANGO2, TAOK2, TAP1, TAP2, TBC1D16, TBXA2R, TCEA1, TCERG1, TCF19, TCOF1, TCTA, TDRD7, TEAD4, TENM4, TENT5A, TET2, TET3, TEX2, TFAP4, TFPI, TGFA, TGFB1I1, TGIF2, TGM2, THEMIS2, THOC6, THSD7B, THY1, TICRR, TIMP1, TIMP3, TIPE1, TJP1, TK1, TK2, TLCD2, TLDC2, TLK2, TLN2, TLNRD1, TLR3, TLR4, TM4SF19, TMA16, TMEM131, TMEM158, TMEM167A, TMEM175, TMEM187, TMEM198, TMEM237, TMEM268, TMEM40, TMEM54, TMEM79, TMEM97, TMOD2, TMPO, TMTC1, TMTC4, TNC, TNFAIP2, TNFRSF11B, TNFRSF19, TNFRSF1B, TNFRSF8, TNFSF10, TNFSF18, TNFSF4, TNIK, TNNT1, TNXB, TOM1L1, TOM1L2, TOP2A, TOX, TPM2, TPMT, TPRG1L, TPX2, TRA2B, TRAF1, TRANK1, TRERF1, TREX1, TREX2, TRIB3, TRIM14, TRIM21, TRIM22, TRIM5, TRIM56, TRIM59, TRIM69, TRIP13, TRNP1, TROAP, TRPM4, TRPV2, TSEN15, TSKU, TSPAN10, TTC3, TTF2, TTK, TUBB2A, TWNK, TXNDC17, TXNRD2, TYMP, TYMS, UBA7, UBALD2, UBE2C, UBE2L6, UBE2S, UBE2T, UBR3, UBTD1, UBXN11, UCP2, UFC1, UHRF1, UNC119B, UNC93B1, URB2, USP1, USP18, USP25, UTP14A, VAMP5, VANGL2, VAT1, VCAN, VDR, VEGFA, VEPH1, VGLL2, VOPP1, VPS18, VPS53, WARS1, WASF1, WASF3, WASHC2A, WDR37, WDR62, WDR74, WDR76, WEE1, WFS1, WIPF1, WIPI1, WT1, XAF1, XBP1, XRCC2, YBX3, YOD1, ZBED11, ZBTB10, ZBTB47, ZC3H12A, ZC3HAV1, ZCCHC2, ZER1, ZFP36L2, ZHX3, ZMAT3, ZNF10, ZNF175, ZNF22, ZNF300, ZNF347, ZNF367, ZNF395, ZNF432, ZNF440, ZNF469, ZNF496, ZNF507, ZNF516, ZNF608, ZNF616, ZNF618, ZNF639, ZNF704, ZNF768, ZNF804A, ZNF836, ZNF841, ZNF850, ZNFX1, ZNHIT1, ZNRD2, ZSCAN29, ZWINT

Column: MOL2-18-866-s001.xlsx-MPM21-Symbol
Genes (1225): AADAC, AAK1, AARS1, ABAT, ABCA1, ABCA7, ABCG1, ABCG2, ABI3BP, ABTB1, ABTB3, ACAA1, ACAT2, ACSF2, ACSL3, ACSS2, ACVR2B, ADAM11, ADAM12, ADAM19, ADAM23, ADAMTS12, ADAMTS15, ADAMTS6, ADAMTSL1, ADAP1, ADCK2, ADM, ADORA2A, ADPRHL1, AEBP1, AFAP1L2, AHDC1, AIF1L, AK4, AKAP13, AKIRIN1, AKNA, AKR1B1, AKR1B10, AKR1C3, AKT1S1, AKT3, ALDH1A3, ALPK2, AMIGO2, AMPD3, ANGPTL4, ANKFY1, ANKRD1, ANKRD18B, ANKRD29, ANO8, ANP32B, ANP32E, ANXA3, ANXA8, AP1S3, AP4E1, APLP1, APOE, APOL1, APOL2, AREG, ARF4, ARHGAP31, ARHGDIB, ARHGEF2, ARHGEF3, ARHGEF4, ARID3B, ARID5B, ARL6IP5, ARL6IP6, ARRB2, ARSA, ART4, AS3MT, ASAH1, ASB1, ASB13, ASNS, ASPHD1, ASPM, ATF4, ATL1, ATOH8, ATOSB, ATP10D, ATP13A3, ATP2B4, ATP2C1, ATP6AP2, ATP6V0A4, ATP6V0E1, ATP6V1E2, ATP7A, ATP7B, ATP8B4, AURKB, BAMBI, BARD1, BBC3, BCAN, BEX1, BFSP1, BHLHE41, BICC1, BLCAP, BLM, BMP1, BMP8B, BMPR2, BNIP3, BNIP3L, BOLA1, BTBD19, BTF3L4, BUB1B-PAK6, C1QL1, C1QTNF6, C1S, C3, C4BPB, C5, C9, CA9, CACNA2D1, CALHM5, CALU, CAMK1D, CAPN5, CARD11, CARD6, CASTOR1, CAT, CBR3, CBS, CBX7, CCBE1, CCDC69, CCDC88C, CCHCR1, CCL2, CCL28, CCL5, CCNA2, CCPG1, CD24, CD302, CD44, CD59, CD82, CDC45, CDC7, CDCA3, CDCA7, CDCA7L, CDH4, CDK1, CDK5RAP3, CDK6, CDKN3, CDON, CDR2L, CDT1, CEMIP, CEMIP2, CENPH, CENPM, CENPU, CENPV, CEP120, CEP152, CEP57, CERCAM, CERKL, CES1, CFAP44, CGAS, CGNL1, CHAF1B, CHEK1, CHN1, CHPF, CHPF2, CHST12, CHST2, CHST7, CILP2, CITED2, CKAP2L, CKAP4, CLCN6, CLDN11, CLIC3, CLN8, CMKLR2, CNTRL, COCH, COL1A1, COL22A1, COL4A1, COL5A1, COL6A1, COQ8A, CORO2B, CPA4, CPE, CPEB2, CPEB4, CPPED1, CPZ, CREB3L1, CREB3L4, CREG1, CRISPLD2, CRMP1, CSF1, CSF3, CTHRC1, CTNNAL1, CTSA, CTSB, CTSD, CTSF, CTSO, CTSS, CX3CL1, CXCL5, CXCL6, CYB5R5, CYP1B1, CYP4F3, CYP51A1, DAB2, DACT1, DBN1, DBNDD2, DCBLD2, DCLRE1A, DDX39A, DDX60L, DEK, DENND2A, DENND2B, DENND2C, DEPDC1B, DGCR2, DHCR7, DHFR, DHODH, DHPS, DHRS13, DIO2, DISP1, DKK1, DKK3, DLG3, DLG4, DLGAP4, DLGAP5, DNAH17, DNAJB2, DNAJB4, DNAJC19, DNER, DNHD1, DOT1L, DPH6, DPP4, DPYSL4, DRAM1, DRC10, DRC11, DSEL, DTX3L, DTX4, DTYMK, DUS4L, DUSP1, DUSP4, DUT, DVL2, DYNC2I2, DYSF, E2F2, E2F7, E2F8, EBI3, ECSIT, EEF1A2, EEFSEC, EFR3B, EGF, EGLN3, EGR1, EHD2, EIF4EBP1, ELAPOR1, ELL2, ELOVL2, EMP1, EMP2, ENC1, ENG, ENKD1, ENOSF1, ENTPD7, ENTREP2, EPAS1, EPDR1, EPHA1, ERCC6, ERV3-1, ESPL1, ETV1, ETV4, ETV5, EXOSC8, EXPH5, EXT1, F3, FADS1, FADS2, FAM111B, FAM114A1, FAM162A, FAM169A, FAM174B, FAM219A, FAM228B, FAM234A, FAM76B, FANCA, FANCE, FANCG, FAP, FASN, FAT4, FBL, FBLN2, FBLN5, FBLN7, FBN1, FBXL16, FBXO2, FBXO32, FBXO5, FDPS, FDXR, FGF11, FGF5, FGFBP1, FGFR3, FGFR4, FHL1, FKBP5, FLG, FLNC, FLOT1, FMNL1, FN1, FNDC4, FOS, FOSB, FOXD3, FOXL2NB, FOXO1, FRAS1, FRK, FSTL3, FUT8, FYN, G0S2, GABARAPL1, GALNT10, GALNT12, GALNT5, GALNT7, GAREM2, GAS2L3, GASK1B, GATA6, GBA1, GBP1, GBP3, GBP4, GCKR, GCNT3, GDF15, GGT1, GINS2, GK, GLIPR1, GLMP, GLS, GLUL, GM2A, GMNN, GNE, GNG4, GNPTAB, GOT1, GPAT3, GPC4, GPR39, GPR78, GPRC5A, GPX1, GRAMD1B, GREB1, GREM1, GRN, GRPEL2, GSTM3, GTPBP3, GULP1, GUSB, GYS1, H1-0, H1-10, H1-2, H1-3, H1-4, H1-5, H2AC11, H2AC12, H2AC13, H2AC14, H2AC15, H2AC16, H2AC17, H2AC20, H2AC21, H2AC25, H2AC4, H2AC6, H2AC8, H2BC11, H2BC12, H2BC13, H2BC15, H2BC17, H2BC18, H2BC21, H2BC26, H2BC5, H3C1, H3C10, H3C11, H3C12, H3C13, H3C14, H3C2, H4C1, H4C13, H4C2, H4C3, H4C4, H4C5, H4C8, HADH, HAUS1, HAUS4, HAUS5, HAVCR1, HCN4, HDAC4, HDAC5, HEATR5A, HECW2, HEG1, HELLS, HELZ2, HERC5, HERC6, HES6, HGSNAT, HINT2, HIP1, HIRIP3, HLA-B, HLA-C, HLA-F, HMBS, HMGA1, HMGB2, HMMR, HMOX1, HNRNPA1, HNRNPD, HPDL, HPSE, HSD17B11, HSD17B7, HSD17B8, HSPB8, HSPBAP1, HSPG2, HTRA1, HYDIN, ICAM1, ID3, IDUA, IER2, IFI44L, IFI6, IFIH1, IFIT1, IFIT2, IFIT3, IFNGR1, IFT56, IGDCC4, IGFBP7, IGFN1, IL13RA1, IL1R1, IL32, IL34, IMPA2, INHBA, INSIG1, IQGAP3, IQSEC2, IRF7, IRF9, IRGQ, ISG15, ISOC1, ITGA1, ITGA11, ITGA2, ITGA4, ITGA5, ITGA6, ITGAV, ITGB4, JAG1, JAG2, JAK1, JAK3, JCAD, JDP2, JPH2, KAT8, KCNB1, KCNH3, KCNK6, KCNQ4, KCP, KCTD11, KCTD3, KDELR2, KIAA1958, KIF13B, KIF14, KIF15, KIF18B, KIF2C, KIFC1, KIFC3, KLF11, KLF4, KLHL23, KLHL4, KNTC1, KRT7, KRT80, KYAT1, L1CAM, LAMB3, LAMC3, LANCL2, LBH, LBR, LCN2, LDHA, LDLR, LDLRAD2, LFNG, LGMN, LGR4, LIFR, LIG1, LIMS2, LIPA, LIPH, LMNB1, LMO4, LOX, LPCAT1, LPIN1, LRP1, LRP12, LRP8, LRRC20, LRRD1, LRRN2, LSM2, LTB, LTBP4, LY6K, LZTS3, MACROD1, MAFF, MAGED1, MAGI1, MAMDC2, MAN1A1, MAN2B2, MANBA, MAOA, MAP3K21, MAPK8IP2, MARVELD1, MATN2, MBOAT1, MBOAT7, MBP, MCC, MCM10, MCM2, MCM6, MCM7, MCMBP, MCOLN1, MCUB, MDGA1, MDM4, MEGF6, MEIOC, MEIS3, MELTF, MESP1, METTL21A, METTL25B, METTL27, METTL4, MEX3A, MFGE8, MGAM, MICALL2, MID1IP1, MIF4GD, MITF, MLLT3, MMAB, MME, MMP2, MMP24, MMP24OS, MMP7, MMP9, MMS22L, MOCOS, MOSPD1, MPZL1, MR1, MRAS, MRC2, MRPL2, MRPL48, MRPS27, MRPS31, MSH5, MT-ND3, MTCL3, MTIF2, MUC1, MUTYH, MVB12A, MVK, MX1, MXD4, MYBL2, MYH14, MYH15, MYL9, MYLIP, MYO19, MYO5C, MYO7B, NABP1, NACC2, NAF1, NAGK, NAPRT, NASP, NBEAL2, NCAPD2, NCAPH2, NCEH1, NCF2, NCR3LG1, NDC80, NDRG4, NDST1, NEDD9, NEK10, NEK2, NEU1, NFASC, NGEF, NHERF1, NIBAN1, NIPAL2, NIPAL3, NKX3-1, NOCT, NOMO1, NOMO2, NOMO3, NOP53, NOTCH3, NOXA1, NPPB, NPTXR, NR0B1, NR4A2, NRBP2, NRCAM, NRF1, NRG1, NRM, NSD2, NSMCE4A, NT5C, NT5M, NTHL1, NTN4, NUDT21, NUF2, NUP160, NUP210, NXPE3, OAS1, OAS2, OAS3, OASL, OCLN, OGFRL1, OLFML2B, OLR1, OPLAH, OPTN, ORC1, ORC2, OSR1, OSTF1, P2RX6, P2RY2, P3H2, P4HA1, P4HA2, PAFAH1B3, PAG1, PAK6, PALLD, PAM, PAN2, PAPPA, PAPSS2, PARP12, PARP9, PARVA, PASK, PAXX, PBK, PCDHA1, PCDHA10, PCDHA11, PCDHA12, PCDHA13, PCDHA2, PCDHA3, PCDHA4, PCDHA5, PCDHA6, PCDHA7, PCDHA8, PCDHA9, PCDHAC1, PCDHAC2, PCDHB13, PCDHB14, PCDHB5, PCDHGA1, PCDHGA10, PCDHGA11, PCDHGA12, PCDHGA2, PCDHGA3, PCDHGA4, PCDHGA5, PCDHGA6, PCDHGA7, PCDHGA8, PCDHGA9, PCDHGB1, PCDHGB2, PCDHGB3, PCDHGB4, PCDHGB5, PCDHGB6, PCDHGB7, PCDHGC3, PCDHGC4, PCDHGC5, PCIF1, PCK2, PCLAF, PCNA, PCOLCE2, PCSK1N, PCSK7, PCSK9, PCYT1A, PDE4D, PDGFB, PDGFRL, PDZD2, PDZK1IP1, PEA15, PEG10, PER2, PER3, PEX1, PFKFB3, PFKFB4, PGAM1, PGAM2, PGAP6, PGBD5, PGM2L1, PHEX, PHF19, PHGDH, PHLDB1, PIEZO2, PIF1, PIGL, PIK3IP1, PIK3R3, PIM3, PIP5K1C, PITPNM3, PKN3, PLA2G15, PLA2G4C, PLBD2, PLEKHM1, PLOD1, PLOD2, PLP2, PLPBP, PLPPR2, PLS1, PLTP, PLXNA3, PLXNB3, PLXNC1, PM20D2, PMEL, PMEPA1, PML, PMVK, PNMA8A, POFUT2, POLD1, POLR3G, PON2, POU2F2, PPFIA4, PPFIBP2, PPP1R26, PPP1R35, PPP1R3C, PPP1R9A, PPP2R5B, PRAG1, PRAME, PRIM1, PRKX, PRNP, PROS1, PRPF38A, PRR5L, PRRX2, PRSS23, PRTG, PSAP, PSAT1, PSCA, PSG4, PSIP1, PSORS1C1, PSRC1, PTGFRN, PTHLH, PTK2B, PTPN1, PTPRB, PTPRJ, PTPRK, PTPRN, PTTG1, PXDN, QPRT, RAB11FIP5, RAB30, RAB3IL1, RAB3IP, RAB6B, RABAC1, RABEP2, RAMP1, RASSF2, RASSF7, RBL1, RBM24, RBP7, RCAN1, RCBTB2, RECK, RFC4, RFTN1, RGL1, RGS2, RHBDF1, RHBDL2, RHBDL3, RHEBL1, RHOQ, RHOU, RIGI, RIMKLA, RIMS4, RIPOR3, RMI1, RMI2, RNASEH2A, RND3, RNF138, RNF157, RNF168, RNFT2, ROBO3, ROBO4, ROR1, RORA, RPIA, RPS6KA5, RRAD, RRBP1, RRM2, RSAD1, RSL24D1, RTL5, RTL8C, RUNDC3A, S100A3, S1PR1, S1PR3, SAMD9, SAMD9L, SAMHD1, SAPCD2, SAR1A, SCD, SCD5, SDC3, SDC4, SDK1, SEC24D, SECISBP2, SEH1L, SELENOM, SELENOT, SELENOW, SEMA3D, SEMA3E, SEMA4D, SERINC2, SERPINE1, SERPINE2, SERPINH1, SERTAD4, SESN3, SEZ6L2, SFN, SFXN2, SFXN4, SH2D4A, SH3BGRL, SH3BGRL3, SH3RF2, SHC2, SHC3, SHISAL1, SHMT2, SIAE, SIRPA, SLC14A1, SLC15A3, SLC16A13, SLC16A3, SLC16A4, SLC1A1, SLC1A4, SLC22A3, SLC25A19, SLC25A40, SLC27A2, SLC29A2, SLC2A6, SLC35C1, SLC35F3, SLC37A4, SLC38A10, SLC39A13, SLC40A1, SLC41A2, SLC43A1, SLC43A2, SLC47A1, SLC4A4, SLC6A15, SLC6A9, SLC8A1, SLC9A1, SLC9A7, SLC9A9, SLCO2B1, SLCO4A1, SLFN11, SLFN13, SMARCD3, SMC3, SMC4, SMIM19, SMPD1, SMYD3, SNAI1, SNAI2, SNN, SNPH, SNRPA, SOWAHC, SOX4, SOX9, SP100, SP4, SPC24, SPC25, SPEG, SPOCD1, SPON1, SPP1, SPRY3, SPRY4, SPTAN1, SPTBN5, SREBF1, SREBF2, SRFBP1, SRPX2, SSRP1, ST3GAL5, STAMBPL1, STARD4, STAT1, STMN1, STMN3, STOX2, STS, STXBP6, SULT1A1, SUSD1, SUSD5, SUSD6, SVIL, SYNE2, SYNE3, SYNPO, SYT1, SYT12, SYT14, SYTL2, TAF13, TAF9B, TAGLN, TAOK2, TAX1BP3, TBC1D2B, TBC1D8, TBC1D8B, TBC1D9, TCEA1, TCHH, TCTA, TESMIN, TFAP2C, TFAP4, TGFA, TGFB2, TGFBI, TGFBR1, TGFBR2, TGOLN2, THBD, THBS1, THEM6, THOC6, TIE1, TIPE1, TLCD2, TLN2, TMEM106C, TMEM131, TMEM135, TMEM170A, TMEM178B, TMEM198, TMEM229B, TMEM255B, TMEM45A, TMEM74B, TMPO, TMTC4, TNFAIP3, TNFRSF10A, TNFRSF21, TNFRSF9, TNIK, TNS1, TP53I11, TP53I3, TP53INP1, TP53INP2, TPM1, TPM2, TPRG1L, TPST1, TREH, TRIM59, TRIM7, TRNP1, TRO, TROAP, TRPM4, TSC22D2, TSEN15, TSLIG3A, TSNARE1, TSPAN13, TSPAN9, TTC14, TTC3, TTC9, TTLL7, TTYH2, TUBA1A, TUBB2A, TUBGCP3, TYMS, UBA7, UBALD2, UBE2T, UBL3, UBXN11, UHRF1, UNKL, USP1, USP18, USP43, VASN, VCAM1, VDR, VEGFC, VLDLR, VPS18, VPS53, VSTM2L, VTN, WASF3, WDR18, WDR35, WDR44, WDR76, WFS1, WIPI1, WNT7B, XAF1, XPOT, YARS1, YEATS4, YPEL2, YPEL5, ZBTB12, ZBTB20, ZBTB47, ZC3H6, ZFP69, ZFYVE1, ZHX3, ZMAT3, ZNF107, ZNF117, ZNF367, ZNF469, ZNF486, ZNF496, ZNF503, ZNF507, ZNF558, ZNF608, ZNF703, ZNF841, ZNF850, ZNF853, ZNF93, ZNFX1, ZYX

Column: MOL2-18-866-s001.xlsx-MPM38-Symbol
Genes (635): ABCC9, ABHD5, ABI3BP, ADAM15, ADAM19, ADAMTS1, ADAMTS5, ADAMTS6, ADAMTSL4, ADAMTSL5, ADGRB3, ADORA2B, AFF1, AFF3, AGTR1, AHNAK, AHNAK2, AJUBA, AKAP12, AKNA, ALPL, AMIGO2, AMPD3, ANGPT1, ANGPTL4, ANKRD1, ANKRD13B, ANKRD28, ANKRD52, ANP32E, AP1S3, APBA1, APOE, ARMC9, ARPIN, ARRDC3, ARSI, ASAP3, ATOSB, ATOX1, ATP10D, ATP13A1, ATP13A2, ATP2B1, ATP6V0A1, ATP6V0A4, ATP6V0D1, ATP6V0E1, ATP8A1, AURKB, B4GALT5, BACE2, BBC3, BCL2L1, BCL3, BLCAP, BOLA1, BRCA1, C1QL1, C2CD5, C9, CABLES1, CASP3, CASP4, CCNA2, CCNB2, CCND1, CD24, CD68, CD9, CDC20, CDCA7, CDH10, CDH11, CDH4, CDK1, CDK15, CEMIP, CENPF, CEP120, CEP170B, CEP57, CERCAM, CHPF, CHRM3, CHST15, CHST7, CKAP2L, CLCN5, CLN8, CLTB, CNRIP1, CNTLN, CNTRL, COL11A1, COL4A1, COL4A2, COL5A3, COL6A3, CPA4, CPEB4, CRISPLD2, CRYBG1, CRYBG2, CSF2RB, CTNNAL1, CTSB, CXCL12, CYLD, DAB2, DAPK1, DAW1, DBN1, DBNDD1, DCDC2, DCHS1, DDAH1, DDIT4L, DEK, DGKI, DHFR, DHRS3, DIO2, DKK3, DPP4, DPYSL3, DRAM1, DSEL, DSP, DUSP4, DUSP5, DUT, DYNC2I2, E2F2, E2F8, ECM1, EDN1, EEIG1, EGR1, EIF4EBP2, EMC10, ENC1, ENDOD1, ENOSF1, ENPP1, ENTPD7, ERCC6, ESPL1, ETS2, EVI2A, EZH2, EZR, F2RL2, F3, FADS1, FADS2, FAP, FAT1, FAT3, FBLN5, FBN2, FBXL16, FBXL18, FBXO5, FGF5, FKBP14, FKBP5, FLG, FLNC, FLOT1, FLRT2, FMN2, FMNL1, FN1, FNDC4, FOS, FRMPD4, FSCN1, FXYD5, FZD4, GABBR2, GABRE, GALE, GALNT5, GAS2L3, GBP2, GDF6, GDNF, GFRA1, GGH, GJA1, GLRX, GM2A, GNPTAB, GPC1, GPLD1, GPR153, GPRC5A, GREB1L, GREM1, GRN, GSN, GSTO1, H1-1, H1-10, H1-2, H1-3, H1-4, H1-5, H2AC11, H2AC12, H2AC13, H2AC14, H2AC16, H2AC17, H2AC20, H2AC21, H2AC4, H2AC6, H2AC7, H2AC8, H2BC11, H2BC12, H2BC13, H2BC14, H2BC15, H2BC17, H2BC18, H2BC21, H2BC26, H2BC3, H2BC5, H2BC9, H3-3B, H3C1, H3C10, H3C11, H3C12, H3C13, H3C2, H3C3, H3C4, H3C7, H3C8, H4C1, H4C13, H4C2, H4C3, H4C5, H4C6, H4C8, H4C9, HAS2, HAUS4, HCFC1R1, HCN2, HHIPL1, HJURP, HMGB1, HMGB2, HMMR, HOXA3, HSPB6, IER2, IER5L, IFI27, IFI30, IFIT2, IGFBP3, IGFBP4, IGFBP5, IGFBP7, IGFN1, IL18, IL18R1, INA, IQGAP3, IRGQ, ITPRIPL1, JAG1, KANK1, KBTBD8, KCNC4, KCNJ2, KCNJ8, KCTD20, KIF11, KIF14, KIF15, KIF18B, KIF20A, KIF21B, KIF22, KIF2C, KIF5C, KISS1, KIT, KITLG, KLF5, KLHL21, KNL1, KNTC1, KRT17, KRT18, KRTAP2-3, LAMA1, LATS2, LBH, LBR, LGR4, LIF, LIPA, LMNB1, LMO4, LOX, LRIG3, LRP1, LRRC32, LRRC8A, LRRCC1, LTBP4, LTO1, LUM, LYNX1, LZTS3, MACF1, MAMDC2, MAN2A1, MAP2K3, MAP3K7CL, MAP3K9, MARCHF4, MATN2, MBOAT2, MBOAT7, MCC, MCM6, MCM7, MCOLN1, MCTP1, MDM4, MFGE8, MGAM, MID1IP1, MIDEAS, MIEF2, MLPH, MMP1, MMP15, MMP3, MMP9, MOB3B, MPP7, MRS2, MT-ATP6, MT-ATP8, MT-ND1, MT-ND2, MT-ND6, MXD4, MYBL2, MYL9, MYLK, MYO10, NAALADL2, NCAPD2, NDC80, NDE1, NECAB1, NEDD4, NEK10, NEK2, NES, NEU1, NEURL1B, NFASC, NFATC4, NFKBIA, NHS, NIPAL3, NLRP10, NOL6, NPDC1, NPPB, NPR3, NR3C1, NRG1, NRK, NRP1, NRP2, NSD2, NTNG1, NTRK3, NUF2, NUSAP1, OAS3, OLR1, OTUB2, P3H1, PADI1, PAPSS2, PAWR, PAX6, PCDH10, PCDHA1, PCDHA10, PCDHA11, PCDHA12, PCDHA13, PCDHA2, PCDHA3, PCDHA4, PCDHA5, PCDHA7, PCDHA8, PCDHA9, PCDHAC1, PCDHAC2, PCDHGA1, PCDHGA10, PCDHGA11, PCDHGA12, PCDHGA2, PCDHGA3, PCDHGA4, PCDHGA5, PCDHGA6, PCDHGA8, PCDHGA9, PCDHGB2, PCDHGB3, PCDHGB4, PCDHGB5, PCDHGB6, PCDHGC3, PCDHGC4, PCDHGC5, PCLAF, PCSK7, PDE4D, PDGFC, PDGFRB, PDLIM1, PER3, PERP, PGAP6, PGM2L1, PHACTR2, PHETA1, PHF19, PHGDH, PHLDA3, PIK3R2, PIM1, PIM3, PKIG, PKP2, PLCD3, PLD4, PLEKHB2, PLEKHF1, PLEKHM1, PLPPR2, PLXNA3, PMP22, PNPLA6, PODXL, POSTN, PPME1, PPP1R3C, PRAG1, PRIM1, PRKCA, PRNP, PROS1, PROSER2, PRUNE2, PSIP1, PSMB9, PSRC1, PXK, QPRT, QSOX1, RAB11FIP5, RAB30, RAB6B, RAD21, RAD54L2, RARRES2, RBL1, RBMS2, RDH10, RFLNA, RGS12, RGS7, RHOC, RIMS1, RNASEH2B, RNFT2, RRBP1, RRM2, RTL8C, RUNX2, SACK1A, SAMD12, SAMD5, SAPCD2, SAR1A, SCD, SCD5, SCMH1, SDC2, SEL1L3, SEMA6B, SERINC2, SERPINA9, SERPINB7, SERPINE2, SERPING1, SGIP1, SGK1, SH3BGRL3, SH3BP5L, SH3PXD2A, SH3RF2, SH3TC2, SHC3, SLC16A12, SLC17A5, SLC1A5, SLC27A6, SLC35E1, SLC38A7, SLC43A3, SLC6A9, SLC9A7, SLCO1A2, SLCO4A1, SLIT3, SMC3, SMC4, SNPH, SNRPA, SORBS2, SOX3, SP140, SPARC, SPOCK1, SPON1, SPP1, SPTAN1, SPTLC2, SRFBP1, SRGN, SRPX2, SSH2, SSTR1, ST6GAL2, STS, STXBP6, SULF1, SULT1B1, SV2A, SVEP1, SYNE1, SYNE2, SYNPO2L, SYT16, TACC1, TAF13, TAGLN, TBC1D2, TBC1D2B, TFAP4, TFPI2, TGM2, TIFA, TIMP1, TIMP3, TLCD4, TLL1, TLR4, TM4SF19, TMEM178B, TMEM40, TMPO, TMTC1, TNFAIP3, TNFRSF10D, TNFRSF21, TNFRSF9, TNIK, TOM1L2, TOMM34, TOP2A, TOX2, TP53, TP53INP1, TP53INP2, TPD52, TPRG1L, TRAK2, TRIB1, TRIM16, TRIM59, TRNP1, TROAP, TSEN15, TSLIG3A, TSPAN13, TUBB2A, TUBB3, TYMS, UBE2C, UBE2J1, UBTD1, UHRF1, USP1, VEZF1, VIPR1, VPS53, WDR17, WDR37, WDR76, XAF1, YOD1, ZC3H12A, ZMAT3, ZNF114, ZNF22, ZNF431, ZNF582, ZNF699, ZNF804A, ZNFX1
